Paper: PMC11331654
Gene lists read by software from the paper's tables and supplementary files (Rummagene). Names were converted to human gene symbols, whatever the organism studied; row order is not kept.

Column: 12958_2024_1277_MOESM10_ESM.docx-0-Name
Genes (51): A1BG, AFM, AHSG, AZGP1, BTD, C1QA, C1QB, C1QC, C1R, C1S, C2, C4BPB, C8A, C8B, C8G, CD14, CFH, CFP, CP, CPB2, ECM1, F9, FETUB, FGG, GC, HABP2, HP, HPX, KLKB1, LRG1, MASP1, MST1, ORM1, ORM2, PGLYRP2, PLEK, PLG, PLTP, PON1, PROC, PROS1, PZP, RBP4, SERPINA1, SERPINA3, SERPINA6, SERPINA7, SERPINF1, TF, TFRC, TTR

Column: 12958_2024_1277_MOESM10_ESM.docx-1-Name
Genes (83): A1BG, ACTB, ACTN1, AFM, AGT, AHSG, ALDOA, AMBP, APCS, APOA1, APOE, APOH, ATRN, AZGP1, BCHE, C16orf46, C5, C6, C7, C8B, C8G, C9, CAVIN2, CFHR1, CFI, CFL1, CLEC3B, CLIC1, CP, CPN1, CPN2, ECM1, F13A1, F2, FERMT3, GAPDH, GC, GP1BA, GPLD1, GPX3, HPX, HRG, HSPA5, IGFALS, IGLL5, ILK, ITIH1, ITIH2, ITIH3, ITIH4, KNG1, LDHB, LUM, MYL12A, MYL6, ORM1, ORM2, PARVB, PFN1, PLEK, PLG, PON1, PPBP, RAB1A, RAP1B, SERPINA1, SERPINA3, SERPINC1, SERPIND1, SERPINF2, SERPING1, SH3BGRL3, STOM, TF, TGFBI, TPM3, TPM4, TTR, TUBA1C, TUBB1, VTN, YWHAE, YWHAZ

Column: 12958_2024_1277_MOESM10_ESM.docx-3-GeneSymbol
Genes (60): ACTB, ACTN1, ADIPOQ, AFM, AGT, AHSG, APOB, APOC1, APOC3, APOD, APOE, APOH, AZGP1, C1QC, C1S, C4BPA, C4BPB, C8A, C8B, C8G, CP, ECM1, F10, F13A1, F2, F5, FCGBP, FERMT3, FETUB, FLNA, GAPDH, GC, HBA1, HBB, HBD, HPX, ITIH4, MASP1, MBL2, ORM2, PDIA3, PFN1, PIGR, PLG, PLTP, PPBP, PRDX2, PROS1, PZP, SERPINA1, SERPINA3, SERPINC1, SERPINF2, SIGLEC16, TF, TLN1, TTR, VCL, VWF, YWHAZ
